Paper: PMC10713875 (part 4 of 6)
Source: Rummagene, which extracts columns of genes from supplementary tables. Genes are given as human symbols even where the study used another organism, and not in the table's order.

Column: CTM2-13-e1503-s003.xlsx-nonclassicmono_PDDMvsH-Unnamed_0
Caption: and PDDM, we investigated the DEGs for each cell type (Figure 2A and Tables **S3**)  Supporting information  Click here for additional data file
Genes (723): ABHD16A ACAP2 ACBD3 ACSL4 ACTB ACTR2 ACTR3 ADAM10 ADAP2 ADCY7 ADISSP ADK ADM ADSS2 AFTPH AGGF1 AGPAT3 AHCTF1 AHNAK AKAP13 AKAP9 ANKHD1 ANKLE2 ANPEP ANTKMT ANXA2 AP3S2 APC APLP2 ARAP1 ARAP2 ARF5 ARHGAP30 ARHGDIB ARHGEF18 ARL4A ARL5A ARL6IP5 ARPC1B ARPC5 ASAP1 ASCC3 ATG9A ATP11A ATP5F1E ATP5MC2 ATP5ME ATP5MG ATP5MK ATP6V0C ATP6V1A ATR ATRX ATXN7 BACC1 BACH1 BAZ1A BCKDHA BDP1 BID BOLA2 BPTF BSCL2 BTF3 BTG2 C18orf32 C1orf56 CALHM6 CALM1 CALML4 CAMKK2 CANX CAP1 CAPZA1 CAPZA2 CARD6 CASP3 CAST CBFA2T3 CBL CCAR1 CCDC47 CCDC88A CCDC88C CCNL1 CCPG1 CCSAP CD163 CD180 CD302 CD37 CD44 CD46 CD68 CD74 CDC73 CDK12 CDK2AP1 CDKN2D CDV3 CEBPA CEBPD CELF2 CERT1 CFL1 CFP CGAS CHML CHORDC1 CHST15 CHTF8 CHURC1 CIAO2A CIAO2B CIRBP CLEC7A CLIP1 CLN3 CLTC COA8 CORO1A COTL1 COX16 COX4I1 COX5A COX6B1 COX6C COX7C CRIP1 CRYBG1 CSF2RB CST3 CTBP2 CTSS CX3CR1 CXCR4 CYBA CYBB CYP51A1 CYTIP CZIB DAPP1 DDIT4 DDX17 DDX23 DDX39B DDX3Y DDX5 DDX60 DENND10 DIAPH1 DIAPH2 DIPK2A DMAC2L DMXL2 DNAJA1 DOCK2 DOCK5 DOCK8 DOP1A DOP1B DPYSL2 DUSP6 DYNLL1 EDC4 EEF1A1 EEF1B2 EEF1D EEF1G EGLN2 EGR1 EGR3 EIF1AY EIF3A EIF3F EIF3G EIF3L EIF4A1 EIF4EBP3 EIF4G2 EIF5A ELOB EMILIN2 EPB41L3 ERAP2 ERCC5 ERVK3-1 ETS2 EVI2A FADS1 FAM120A FAM120AOS FAM174C FAR1 FAU FCGR3A FCN1 FGL2 FKBP15 FKBP1A FKBP2 FKBP5 FLNB FOS FPR1 FRY FTH1 FXYD5 GABARAP GABBR1 GALNT4 GAPDH GASK1B GBP1 GBP2 GBP3 GBP4 GCH1 GCNT1 GET3 GIMAP7 GIMAP8 GLUL GNAS GNG10 GNL3L GPR155 GRB2 GSTP1 H1-3 H1-4 H2AC20 H3-3B H4C3 HBB HCST HDLBP HEATR5A HERPUD1 HEXD HEXIM1 HHEX HLA-DPA1 HLA-DQB1 HMGB2 HMGN4 HNRNPA1 HNRNPR HNRNPU HP1BP3 HRH2 HSP90AA1 HSP90AB1 HSPA1A HSPA8 HSPH1 HYCC1 ICAM3 ICE1 IER2 IFI30 IFIH1 IFIT2 IFIT3 IFITM2 IFITM3 IFNAR1 IGFLR1 IGSF6 IKZF1 IL10RB IL21R IL32 ILRUN INKA2 INPP5D INSIG1 IQGAP1 IRF1 IRS2 ISG20 ITGA4 ITGB1 ITGB2 ITM2B ITPRID2 ITSN2 IVD IWS1 JAK2 JDP2 JPT1 JUN JUND KCNAB2 KCNE3 KDM1B KDM5B KIF5B KLC1 KLF2 KLF9 KLHL18 KMT2A KMT2C KPNB1 LACC1 LAPTM5 LCP1 LFNG LILRA5 LILRA6 LIMD2 LITAF LOC102724023 LPAR6 LPCAT2 LRRFIP1 LRRK2 LTA4H LUC7L2 LYN LYST LYZ M6PR MAF MAN2B1 MAP3K1 MAP3K8 MARCKS MBD2 MBNL1 MBOAT1 MDP1 MED13L MED17 METRNL MFAP1 MICOS10 MICOS13 MIDEAS MIF MNDA MOB1A MOSPD2 MPEG1 MPHOSPH8 MR1 MRPL38 MRPS24 MRTFA MS4A7 MSN MT-ATP6 MT-ATP8 MT-CO1 MT-CO3 MT-ND1 MT-ND2 MT-ND4 MT-ND4L MT-ND5 MT-ND6 MT2A MTDH MTG1 MTHFS MTLN MTPN MTSS1 MYCBP2 MYH9 MYL12A MYO18A MYO5A MYOF NAA38 NABP1 NADK NAMPT NAP1L1 NBPF26 NCBP2AS2 NCF1 NCF2 NCKAP1L NCOA2 NCOA3 NDUFA13 NDUFA3 NDUFA7 NFE2 NFKBIA NFKBIZ NGRN NHSL2 NIBAN1 NIPBL NKG7 NME2 NOP53 NOTCH2NLA NOTCH2NLC NRBF2 NUCLEOLIN NUDT16 NUP42 NUP50 OBI1 OSBPL11 OSBPL8 OXR1 P2RX7 P2RY1 P2RY13 PAGR1 PAK2 PAPOLA PARP4 PDP1 PECAM1 PER1 PFDN5 PFN1 PHC2 PHF3 PIK3AP1 PIK3CG PIM1 PKP2 PLAAT4 PLAGL2 PLCB2 PLCG2 PLEK PLEKHO2 PLSCR3 PLXNB2 PLXNC1 PNPLA8 POLD4 POLR2J3 POU2F2 PPDPF PPIA PPM1N PPP1R12A PRELID1 PRPF40A PRR14L PRRC2C PRXL2C PSAP PSMA6 PSMB10 PSMD9 PTBP3 PTEN PTGER2 PTGES3 PTGS2 PTP4A1 PTP4A2 PTPRC PWWP3A QSER1 RAB10 RAB11FIP1 RAB3GAP2 RAB4B RAB5IF RABGAP1L RAC1 RACK1 RAD21 RAD50 RAMAC RAP1B RAVER1 RBIS RBM27 RBM4 RCBTB2 RCOR1 RCSD1 RECQL RELCH RELL1 RELT RESF1 RIN1 RIOK3 RIPOR2 RNASEK RNF213 RNF31 RO60 ROCK1 RPL10 RPL11 RPL12 RPL13 RPL13A RPL14 RPL17 RPL18 RPL18A RPL19 RPL22 RPL23 RPL24 RPL27A RPL28 RPL29 RPL30 RPL32 RPL34 RPL35 RPL35A RPL36 RPL36A RPL37 RPL37A RPL39 RPL41 RPL5 RPL6 RPL8 RPLP2 RPP21 RPS11 RPS12 RPS13 RPS15 RPS15A RPS16 RPS17 RPS20 RPS21 RPS24 RPS25 RPS26 RPS27 RPS27A RPS27L RPS28 RPS29 RPS3 RPS3A RPS4X RPS4Y1 RPS5 RPS8 RPS9 RPSA RSRP1 RTL5 RTN1 RUFY1 RWDD3 RXRA S100A9 SAMD9L SAMHD1 SAMSN1 SAP30 SARAF SARNP SCAF11 SCARB2 SCIMP SCO2 SCRN1 SCYL2 SEC61G SEPTIN11 SEPTIN2 SEPTIN6 SEPTIN7 SEPTIN9 SERBP1 SERF2 SERPINB8 SETX SF3B1 SGTB SH2B3 SH3BGRL3 SH3BP5 SHFL SKAP2 SLAMF7 SLC11A1 SLC1A3 SLC24A4 SLC25A6 SLC35F5 SLC66A2 SLC66A3 SLC71A1 SLC8A1 SLFN11 SLFN5 SMAD4 SMARCA5 SMARCE1 SMC1A SMC5 SMCHD1 SMG1 SNX15 SNX6 SOCS3 SOD2 SOS1 SOS2 SP100 SPEN SPI1 SPN SRCAP SRGAP1 SRSF3 ST3GAL5 STAT1 STAT2 STK10 STK38 STX11 SVIL SYK TAB2 TAGLN2 TAMALIN TANK TAOK1 TASOR TASOR2 TAX1BP1 TCF7L2 TECR TEP1 TET2 THBS1 TICAM2 TIMP1 TJP2 TLE5 TLN1 TLR7 TMC6 TMEM131 TMEM131L TMEM154 TMEM258 TMEM35B TMOD3 TMPO TMSB10 TMSB4X TNF TNFAIP2 TNFAIP3 TNFRSF1B TNFSF10 TNFSF13 TOMM6 TP53I11 TPM3 TPR TPT1 TRAPPC5 TRIM14 TRIM21 TRIM34 TRIP11 TRIQK TRRAP TSC22D3 TSPO TTC39C TTC4 TUG1 TYROBP UBC UBE2V1 UBQLN2 UPK3BL1 UQCRB UQCRQ USP15 UTRN UTY VCL VPS13C VPS4B VPS53 VSTM1 WAPL WARS1 WASF2 WASHC4 WSB1 YTHDC2 YWHAB YWHAZ ZBTB16 ZBTB7A ZC3H13 ZDHHC20 ZEB2 ZFC3H1 ZFP91 ZFR ZFYVE16 ZGPAT ZMIZ1 ZMYM6 ZNF106 ZNF217 ZNF585A ZNF638 ZNRD2

Column: CTM2-13-e1503-s003.xlsx-gdT_PDDMvsH-Unnamed_0
Caption: and PDDM, we investigated the DEGs for each cell type (Figure 2A and Tables **S3**)  Supporting information  Click here for additional data file
Genes (295): A2M ACTR2 ACTR3 AHNAK ANTKMT ARCN1 AREG ARHGAP25 ARL5A ARL6IP5 ARPC1B ARPC5L ATG2A ATP6V0E1 ATR BTF3 BTG1 CAPRIN1 CASP8AP2 CCNI CD2 CD3E CD55 CD63 CD69 CD99 CEBPB CEBPD CEMIP2 CEP78 CIAO2B CIRBP CLIC1 CMC1 CNOT6L CREM CRIP1 CRTAM CRYBG1 CTSC CX3CR1 CXCR4 CXXC5 CYTIP DDIT4 DEK DNAJB1 DUSP1 DUSP2 DYNLL1 DYNLT1 EEF1A1 EEF1D EEF1G EMP3 EOMES ERN1 ETS1 FAM174C FAM177A1 FCGR3A FCRL6 FKBP5 FOS FOSL2 FTH1 FXYD5 FYB1 GABARAP GABARAPL1 GADD45A GAPDH GGA1 GIMAP1 GIMAP4 GIMAP5 GIMAP6 GIMAP7 GOLGA4 GPR174 GZMA H1-2 H1-4 H2AC20 H2AC6 H3-3A H3-3B H3C4 H4C3 HBB HERPUD1 HLA-B HLA-C HLA-DQA1 HLA-DRA HMGN4 HNRNPA1 HNRNPDL HNRNPF HOPX HPGD IFI44L IFI6 IFNG IKZF3 IL7R ISG20 ITGAL JUN JUNB KIAA0040 KLF2 KLF9 KLRC1 KLRC3 KLRF1 KLRK1 KMT2A KRTCAP2 LAIR2 LAX1 LCP1 LCP2 LDHA LEPROTL1 LGALS1 LIMD2 LIME1 LITAF LPAR6 LYN MACF1 MAFF MAP3K8 MBP METRNL MGAT4A MICOS10 MICOS13 MIF MT-CO2 MT-CO3 MT-CYB MT-ND3 MT-ND4 MT-ND5 MTPN MYCBP2 NCR3 NDUFA13 NDUFB2 NFE2L2 NFKBIA NME2 NOP10 PAGR1 PDE3B PDE4B PDE4D PECAM1 PER1 PFKFB3 PIK3CG PIK3IP1 PIK3R1 PLAAT2 PLAAT4 PLEK POLR2J3 PRDM1 PSMA5 PSMB10 PTGDR PTPRC PYCARD RAB10 RAB8B RACK1 RBIS RBM3 RBM38 RESF1 RGS1 RHOU RIPOR2 RNASEK RNF115 RNF166 RNF213 ROCK1 RPL10 RPL11 RPL12 RPL13A RPL14 RPL17 RPL18 RPL18A RPL19 RPL22 RPL27A RPL28 RPL29 RPL30 RPL32 RPL34 RPL35A RPL36 RPL37 RPL37A RPL39 RPL41 RPL5 RPL6 RPL8 RPS11 RPS13 RPS15A RPS17 RPS20 RPS21 RPS24 RPS25 RPS27 RPS27A RPS28 RPS29 RPS3 RPS3A RPS4X RPS5 RPS7 RPSA S100A11 S100A4 S100A6 SAMSN1 SARAF SEPTIN1 SEPTIN11 SEPTIN6 SEPTIN7 SEPTIN9 SH2D2A SLA2 SLAMF7 SLC7A5 SLFN5 SNX18 SOCS1 SPN SPON2 SRGN STAMBPL1 STK17A STK38 STK39 SYAP1 SYTL3 TASOR TASOR2 TENT5C TIGIT TLE5 TLN1 TMEM35B TMSB4X TNFAIP3 TNFRSF1B TNFSF14 TOB1 TOMM6 TPM3 TPT1 TRAF3IP3 TRAPPC5 TRIP12 TSC22D3 TSPYL2 TUBA4A TXNIP UBC UBE2V1 UBL5 UTS2 VAMP8 VIM XCL2 YPEL5 YWHAB ZBTB16 ZBTB38 ZFP36 ZFP36L2 ZNF217

Column: CTM2-13-e1503-s003.xlsx-MAIT_PDDMvsH-Unnamed_0
Caption: and PDDM, we investigated the DEGs for each cell type (Figure 2A and Tables **S3**)  Supporting information  Click here for additional data file
Genes (313): A2M ABCF2 ACTR2 AHNAK ANKHD1 ANTKMT ARF5 ARHGDIB ARHGEF18 ARL5A ARL6IP1 ARPC1B ASXL2 ATG2A ATP2B4 ATP5MC2 ATP5ME ATP6V0C ATR ATRX ATXN7 AUTS2 BACC1 BCL11B BIRC3 BTF3 BTG1 C18orf32 C1orf56 CALM1 CAPZA1 CASP1 CCL3L1 CCL5 CCND3 CCR6 CD2 CD52 CD55 CD69 CD7 CD8A CD8B CD99 CEMIP2 CENPK CERT1 CGAS CIAO2B CIRBP CMC1 COL6A2 CORO1A COTL1 COX16 CREM CRIP1 CRYBG1 CTSW CUTA CXCR4 CYBA CYTIP CZIB DDIT4 DDX27 DNAJB1 DUSP1 DUSP2 EDF1 EEF1A1 EEF1D EEF1G EGLN2 EIF3L EIF4A1 EIF4G2 EOMES ERCC5 ETS1 EVI2B FAM174C FKBP2 FKBP5 FOSL2 FTH1 FXYD5 FYB1 GABARAP GBP5 GET3 GIMAP2 GIMAP4 GIMAP5 GIMAP7 GIMAP8 GLIPR1 GLS GNG10 GNLY GPR171 GTF3C1 GZMK H1-2 H1-3 H1-4 H2AC20 H3C4 H4C3 HBA2 HBB HERPUD1 HEXD HLA-A HLA-C HLA-DQB1 HLA-DRB1 HMGN4 HOPX HSP90AA1 ID2 IFI44L IFITM1 IKZF3 IL7R INPP4B IRS2 ISG20 ITGA4 ITGAL ITM2A JUNB KLF2 KLF3 KLRG1 KLRK1 KMT2A KRTCAP2 LAPTM5 LBH LCP1 LCP2 LEPROTL1 LGALS1 LIME1 LITAF LTK LYST LYZ MACF1 METRNL MGAT4A MICOS10 MICOS13 MIF MRPS24 MT-ATP6 MT-CO1 MT-CYB MT-ND3 MT-ND4 MT-ND5 MTHFS MTLN MTPN MYBL1 MYL12A NAP1L1 NCBP2AS2 NDUFA13 NDUFA7 NFKBIA NGRN NIBAN1 NME2 NUFIP2 NUP42 OSBPL8 PAGR1 PDE3B PDE4B PDE4D PECAM1 PER1 PFKFB3 PGGHG PIK3IP1 PIK3R1 PLAAT2 PLAAT4 PLCG2 PLEK PNRC2 POLD4 POLR2J3 PPDPF PPIB PRDM1 PRR5 PSMA2 PSMA6 PTBP3 PTPN6 PTPRC RAD50 RAPGEF6 RBIS RBM27 RBM3 RBM38 RBM4 REL RESF1 RGS1 RHOU RIPOR2 RNASEK RNF125 RNF166 RO60 RPL10 RPL12 RPL13A RPL14 RPL15 RPL17 RPL18A RPL22 RPL23 RPL23A RPL26 RPL27 RPL27A RPL28 RPL29 RPL31 RPL32 RPL34 RPL35A RPL36 RPL36A RPL37 RPL37A RPL39 RPL6 RPL8 RPS10 RPS11 RPS13 RPS17 RPS18 RPS20 RPS26 RPS28 RPS3A RPSA SAMSN1 SARAF SC5D SELENOK SEPTIN1 SEPTIN11 SEPTIN2 SEPTIN6 SEPTIN7 SEPTIN9 SF1 SH2D2A SHFL SLFN5 SOCS1 SP4 SPART SRGN SYAP1 SYNE2 SYNRG SYTL3 TASOR TASOR2 TCF25 TECR TENT5C TGFBR1 THEMIS TLE1 TLE5 TMC6 TMEM35B TMIGD2 TMPO TMSB4X TNFAIP3 TOB1 TOMM5 TOMM6 TPM3 TRAPPC5 TSC22D3 TUG1 TXK TXNIP UBC UBE2V1 UPK3BL1 UTS2 VSIR WNK1 YWHAZ ZFP36 ZFP36L2 ZGPAT ZNF585A

Column: CTM2-13-e1503-s003.xlsx-mDC_PDDMvsH-Unnamed_0
Caption: and PDDM, we investigated the DEGs for each cell type (Figure 2A and Tables **S3**)  Supporting information  Click here for additional data file
Genes (658): ACAP2 ACTB ACTG1 ACTR2 ADA2 ADAM28 ADGRE5 AFF3 AHNAK AIF1 ALDH1A1 ALDH3B1 ALOX5AP ANKHD1 ANTKMT AOAH AP2S1 APEX1 APLP2 APOBEC3A APOL6 APRT ARAP1 AREG ARF5 ARHGDIB ARL4C ARPC3 ARPIN ARRB1 ASAH1 ATP11A ATP5F1B ATP5F1C ATP5F1D ATP5MC2 ATP5ME ATP5MF ATP5MG ATP5MJ ATP5MK ATP5PF ATP5PO ATP6V0C ATP6V1B2 AXL B3GNT5 BACH1 BASP1 BATF3 BCL7A BIN1 BIN2 BLOC1S1 BLVRA BRK1 BTF3 BTG2 C12orf75 C19orf33 C1QBP C1orf162 C5AR1 C9orf72 CALHM6 CALML4 CAMKK2 CAPG CAVIN2 CCNL1 CCR1 CD1C CD1E CD300E CD44 CD46 CD59 CD68 CD69 CD74 CD93 CEBPD CERT1 CES1 CFD CFL1 CHCHD2 CHD1L CHST15 CHTF8 CIAO2A CIAO2B CIRBP CISD1 CKLF CLEC10A CLEC12A CLIC1 CLIC2 COA8 COL9A2 COMMD6 CORO1A COX4I1 COX5A COX5B COX6A1 COX6B1 COX6C COX7A2 COX7B COX7C COX8A COXFA4 CPPED1 CPVL CSF2RA CST3 CST7 CTSD CTSS CTSZ CX3CR1 CXCR4 CYBA CYBB CYP2S1 CYP51A1 CZIB DBI DDIT4 DDT DDX3X DENND10 DEPTOR DICER1 DIPK2A DMXL2 DNAJC15 DNAJC4 DOCK8 DOK3 DPYD DRAP1 DUSP1 DUSP6 EDF1 EEF1A1 EEF1B2 EEF1D EGR1 EID1 EIF3D EIF3E EIF3F EIF3K EIF4G2 EIF5A EMILIN2 EMP1 ENHO ENO1 ERAP2 ERBIN EREG ERH ERP29 ETS2 EVI2A EVI2B FAM120A FAM174C FAM91A1 FAU FBL FCER1A FCGR2A FCGR3A FCGRT FCN1 FGL2 FGR FILIP1L FKBP15 FKBP2 FLT3 FMN1 FOS FOSB FTH1 FTL FXYD5 FYB1 GABARAP GAPDH GAS7 GASK1B GBP1 GBP2 GBP4 GCH1 GET3 GIMAP1 GIMAP4 GIMAP5 GIMAP6 GIMAP7 GIMAP8 GLT1D1 GNG5 GNG7 GNS GPBAR1 GPR183 GPRIN3 GSN GSTP1 H3-3B HBA1 HBA2 HBB HBEGF HERPUD1 HEXD HIGD2A HINT1 HIP1 HLA-B HLA-C HLA-DMA HLA-DOA HLA-DPA1 HLA-DPB1 HLA-DQA1 HLA-DQB1 HLA-DRA HLA-DRB1 HLA-DRB5 HLA-E HMGB1 HMGN1 HNRNPA1 HPSE HSP90AB1 HSPA1A HSPA6 ICAM3 ID1 ID2 IER2 IFI30 IFNGR2 IL10RB IL17RA IL18 IL18R1 IL1B IL1R2 IQGAP1 IQSEC1 IRF1 ISG20 ITGA4 ITGAL ITGB7 ITM2C ITPRID2 JAK2 JUN KCNE3 KDM1B KLF2 KLF6 KLF9 LAMP2 LCP1 LDHA LDHB LDLR LFNG LGALS1 LGMN LILRA1 LILRA6 LILRB1 LILRB2 LILRB3 LIMD2 LMNA LPAR6 LRP1 LRRC25 LRRC75A LRRK2 LSP1 LST1 LTA4H LTC4S LY86 LYN LYST LYZ MAFB MAP3K1 MAP3K8 MAP4K1 MARCKS MAT2A MCOLN2 MDH2 MED13L MGST2 MICOS10 MICOS13 MNDA MPEG1 MRC1 MRPS15 MRTFA MS4A14 MS4A7 MT-CO2 MT-ND1 MT-ND2 MT-ND4L MT-ND5 MTLN MTSS1 MYH9 MYL12A MYL12B MYL6 MYO1F MZT2A MZT2B NABP1 NACA NADK NAMPT NARS1 NBDY NBEAL2 NCBP2AS2 NCF1 NCF2 NCKAP1L NDRG2 NDUFA1 NDUFA12 NDUFA3 NDUFB11 NDUFC2 NDUFS8 NDUFV2 NEGR1 NET1 NFAM1 NFATC2 NFKBIZ NHSL2 NIBAN1 NOP53 NOPCHAP1 NOTCH2 NPC2 NPM1 NR3C1 NR4A3 NUP42 OAZ2 OLIG1 OSBPL11 OST4 OSTC OTUD1 P2RX7 P2RY14 PARP14 PDLIM1 PDLIM5 PEBP1 PECAM1 PFDN5 PFN1 PHACTR1 PHB2 PIK3AP1 PKIB PKM PKP2 PLD4 PLEKHO2 PLXNB2 PLXNC1 PNISR POLR2J3 POLR2L POMP PON2 POU2F2 PPA1 PPDPF PPIA PPIB PPP1R14A PRKACA PRMT2IP PRXL2C PSAP PSMA7 PTMA PTMS PTP4A1 PTPRC PTRHD1 QKI RAB10 RAC1 RACK1 RAN RAP1B RASGEF1B RBIS RBM3 RBMS1 RCBTB2 RCSD1 RESF1 RETN RGCC RGS1 RGS10 RHOA RHOB RHOH RIGI RIPOR2 RNASE6 RNASET2 RNF141 RNF149 RNF213 RPL10 RPL10A RPL11 RPL12 RPL13 RPL13A RPL14 RPL15 RPL17 RPL18 RPL18A RPL19 RPL21 RPL22 RPL23 RPL23A RPL24 RPL26 RPL27 RPL27A RPL28 RPL29 RPL3 RPL30 RPL31 RPL32 RPL34 RPL35 RPL35A RPL36 RPL37 RPL37A RPL38 RPL39 RPL4 RPL41 RPL5 RPL6 RPL7 RPL7A RPL8 RPL9 RPLP0 RPLP1 RPLP2 RPS10 RPS11 RPS12 RPS13 RPS14 RPS15 RPS15A RPS16 RPS18 RPS19 RPS2 RPS20 RPS21 RPS23 RPS24 RPS25 RPS26 RPS27 RPS27A RPS28 RPS29 RPS3 RPS3A RPS4X RPS5 RPS6 RPS7 RPS8 RPS9 RPSA RTRAF RXRA RYR1 S100A10 S100A8 S100A9 S1PR3 SAP30 SARAF SASH1 SAT1 SBF2 SCARB2 SCO2 SDCBP SEC61B SEL1L3 SEM1 SEPTIN6 SEPTIN7 SEPTIN9 SERF2 SERINC1 SERPINA1 SERPINF1 SERPINF2 SF3B1 SH3BGRL3 SH3BP5 SIRPB1 SLAMF8 SLC11A1 SLC24A4 SLC25A3 SLC25A5 SLC25A6 SLC38A1 SLC41A2 SLC66A2 SLC66A3 SLC7A7 SLFN11 SMCHD1 SMDT1 SMG1 SMIM26 SNRPB SNRPD1 SNRPD2 SNRPF SNX3 SOCS3 SOD2 SPATS2L SPIB SPINT2 SPNS3 SRGAP1 SRP14 SRSF9 SSR2 SSR4 ST3GAL5 ST6GALNAC4 STAT1 STAT2 STK38 STX11 SUB1 SUMO2 TAF10 TAGLN2 TAMALIN TASOR2 TBCA TCF7L2 TET2 TFEC THBS1 TIAM1 TIMP1 TKT TLE4 TLE5 TLR4 TLR7 TLR8 TMA7 TMEM131L TMEM14C TMEM154 TMEM156 TMEM176A TMEM176B TMEM258 TMEM273 TMEM8B TMSB10 TNFAIP2 TNFRSF1B TNFSF10 TNFSF13 TOMM7 TPT1 TRAPPC1 TRIM14 TSPAN33 TUT7 TXN TXNIP TYMP UBA52 UBC UBE2D1 UCK2 UFC1 UPK3A UQCR10 UQCRB UQCRH UQCRQ UTF1 UTRN UXT VAMP5 VAMP8 VCAN VMP1 VPS13C WARS1 WASHC4 WDR83OS WIPF1 WSB1 YBX1 ZBTB7A ZEB2 ZFP36 ZFP36L1 ZNF124 ZNF217

Column: CTM2-13-e1503-s003.xlsx-pDC_PDDMvsH-Unnamed_0
Caption: and PDDM, we investigated the DEGs for each cell type (Figure 2A and Tables **S3**)  Supporting information  Click here for additional data file
Genes (7): CCDC50 CXCR4 NIBAN3 POLR2J3 SMIM3 TAMALIN THEMIS2

Column: CTM2-13-e1503-s003.xlsx-RBC_PDDMvsH-Unnamed_0
Caption: and PDDM, we investigated the DEGs for each cell type (Figure 2A and Tables **S3**)  Supporting information  Click here for additional data file
Genes (323): AAK1 ACTB ACTG1 AHSP AIF1 ALAS2 AMD1 ANKRD28 ANP32B ANXA1 APRT ARHGDIB ARL6IP4 ARPC3 ATG16L2 ATP5F1D ATP5F1E ATP5MC2 ATP5MC3 ATP5ME ATP5MF ATP5MG ATP5MJ ATP5MK ATP5PF ATP5PO ATP6V0C B2M BBLN BEX3 BEX4 BLOC1S4 BLVRB BPGM BRK1 BTF3 C11orf58 C1orf56 CALM2 CALR CAPZB CD44 CD52 CD69 CD74 CD81 CD99 CDK6 CELF2 CFL1 CHCHD2 CIRBP CLIC1 CLNS1A CLTA COMMD6 COX4I1 COX5B COX6B1 COX6C COX7A2 COX7C COX8A COXFA4 CTSW CUTA CXCR4 CYTL1 DAD1 DDIT4 DUSP1 EEF1A1 EEF1B2 EEF1D EEF2 EIF1AY EIF3E EIF3F EIF3H EIF3K EIF3L EIF4B ENO1 ENSA ETFRF1 FADS1 FAU FKBP2 FKBP5 FOS FOSB FTH1 FXYD5 GAPDH GLRX5 GMFG GPSM3 GSTP1 GUK1 H1-10 H2AZ1 H3-3A H3-3B HADHA HAGH HBA1 HBA2 HBB HBD HBM HIGD2A HINT1 HLA-A HLA-B HLA-C HLA-DRB1 HLA-E HMGA1 HMGB1 HMGN1 HMGN2 HNRNPA1 HNRNPH1 HSP90AB1 HSP90B1 ICAM3 ID2 IL7R IRF2BP2 JUN JUND KHDRBS1 KLF6 LDHB LGALS3 LIMD2 LSP1 LY6E MAGOH MORF4L1 MRPS21 MT-ND3 MT-ND4L MYL12B MYL4 MZT2B NACA NAP1L1 NDUFA1 NDUFA3 NDUFB11 NDUFS5 NEDD8 NENF NFKBIA NOP53 NOSIP NPM1 NPR3 NSA2 OAZ1 OST4 OSTC PABPC1 PBXIP1 PCBP2 PCMT1 PFDN5 PFN1 PLAAT4 PNRC1 POLR2L PPDPF PPIA PPP1CA PRR13 PSMA3 PSMA4 PSME1 PTMA RACK1 RAN RBIS RBM3 RBM39 RBPMS RGS1 RIOK3 RO60 RPL10 RPL10A RPL11 RPL12 RPL13 RPL13A RPL14 RPL15 RPL18 RPL18A RPL19 RPL21 RPL22 RPL22L1 RPL23 RPL23A RPL24 RPL26 RPL27 RPL28 RPL29 RPL3 RPL30 RPL31 RPL32 RPL34 RPL35 RPL35A RPL36 RPL36AL RPL37 RPL37A RPL38 RPL39 RPL4 RPL41 RPL5 RPL6 RPL7 RPL7A RPL8 RPL9 RPLP0 RPLP1 RPLP2 RPS10 RPS11 RPS12 RPS13 RPS14 RPS15 RPS15A RPS16 RPS18 RPS19 RPS2 RPS20 RPS21 RPS23 RPS24 RPS25 RPS27 RPS27A RPS28 RPS29 RPS3 RPS3A RPS4X RPS5 RPS6 RPS7 RPS8 RPS9 RPSA SAP18 SARAF SCCPDH SEC61B SELENBP1 SEPTIN6 SEPTIN7 SERBP1 SERF2 SET SLC25A3 SLC25A37 SLC25A39 SLC25A5 SLC25A6 SLIRP SNCA SOD1 SRP14 SRSF5 SSR2 SUB1 SUMO2 TAGLN2 TASOR TBCA TGFB1 TKT TLE4 TLE5 TM2D1 TMA7 TMEM256 TMEM258 TMSB10 TMSB4X TNFAIP3 TOMM7 TPT1 TRIM58 TRIR TRMT112 TSC22D3 TUBA1A UBA52 UBC UBL5 UBXN1 UQCR10 UQCRB UQCRFS1 UQCRH UXT VAMP2 VIM XBP1 YWHAE ZBTB20 ZFP36 ZFP36L2

Column: CTM2-13-e1503-s003.xlsx-platelet_PDDMvsH-Unnamed_0
Caption: and PDDM, we investigated the DEGs for each cell type (Figure 2A and Tables **S3**)  Supporting information  Click here for additional data file
Genes (122): AAK1 ALAS2 ANXA3 ATP5F1E ATP5ME ATP5MJ ATP5MK BTG1 BTK CAPN1 CD3G CD99 CLU CRIP1 CXCR4 CYTH1 CYTIP DBI DDIT4 DDX5 DNAJB6 EEF1G EIF3A EIF3L EIF4A1 ELF1 ETS1 FKBP5 FYN GABARAP GSTP1 GUK1 H2AC19 H3-3B H3C10 HBA1 HBA2 HBB HBG2 HLA-C HLA-DPA1 HLA-DPB1 ID2 IER2 IRF1 ITGA4 KLF13 KRTCAP2 LAMTOR4 LEPROTL1 LGALS1 LIME1 MT-ATP8 MT-CO2 MT-CO3 MT-ND2 MT-ND3 MT-ND4 MT-ND4L MT-ND6 MYL4 NDUFA13 NDUFB1 NDUFB2 NFE2L2 PF4 PHB2 PIK3IP1 PLAAT4 PLAC8 PLCG2 POLR2J3 PRPF38B RBM3 RGS18 RNASEK RPL12 RPL17 RPL22 RPL34 RPL36 RPL37 RPL37A RPL38 RPL39 RPL6 RPS17 RPS21 RPS26 RPS27 RPS28 RPS29 RPS4Y1 SARAF SEC62 SEMA4D SEPTIN6 SEPTIN7 SEPTIN9 SH3BGRL3 SLC25A39 SLC35E1 SMAP2 SNCA ST13 STRADB SYNE2 TLE5 TMA7 TNFAIP3 TOMM6 TOMM7 TRA2B TSC22D3 TUBA1A TXNIP TYROBP UQCRB VAMP8 ZFP36 ZFP36L1 ZFP36L2

Column: CTM2-13-e1503-s002.xlsx-naiveCD8T_PDvsH-Table_S2_List_of_differentially_expressed_genes_in_PD_compared_to_healthy_individuals
Caption: and PDDM, we investigated the DEGs for each cell type (Figure 2A and Tables **S3**)  Supporting information  Click here for additional data file
Genes (368): ACAP1 ACTB ADGRE5 ADPRM AHNAK AIF1 ANTKMT ANXA1 APBA2 APBB1IP ARF5 ARID5A ARL4C ARL5A ARPC2 ARPC5 ARRDC3 ATF7IP2 ATP5F1E ATP5ME ATP6V0C ATP6V0E1 ATXN7 B2M BCL2 BCL2L11 BRK1 BTG2 C14orf119 C16orf54 C1orf162 CALM1 CALM2 CBR1 CCL5 CCND3 CD2 CD52 CD55 CD69 CD7 CDC42EP3 CDK2AP2 CELF2 CEMIP2 CENPK CERS6 CETN3 CFL1 CHD4 CIAO2A CIAO2B CIAPIN1 CIRBP CITED4 CLEC2D CLTA COMMD6 CORO1A COX17 COX6A1 COX6B1 COX7B COX7C CRIP1 CRTAM CRYBG1 CSTB CTCF CTSW CYBA CYTIP CZIB DBP DDIT4 DDX5 DENND6A DNAJA1 DNAJB1 DNAJC8 DSEL DYNLL1 DYNLT1 EEF1G EIF3E EIF4A2 EMP3 ERCC5 ETS1 EVI2A EVL FAM174C FBXO32 FKBP2 FKBP5 FMC1 FOSB FTH1 FTL FYB1 GABARAP GADD45A GATA3 GGNBP2 GIMAP1 GIMAP4 GIMAP7 GNAS GNG5 GNLY GNPDA1 GPR183 GPSM3 H2AC20 H2AZ1 H3-3A H4C3 HCST HERPUD1 HINT1 HLA-B HLA-C HNRNPA1L3 HNRNPL HSP90AA1 HSP90B1 HSPE1 ICAM2 ID2 ID3 IER2 IFI44L IFI6 IFITM1 IFITM2 IKZF1 IL10RA IL16 IL27RA IL32 IL6ST IL7R IRF2BP2 ITGA6 ITGB2 ITK ITM2C JUN JUNB JUND KGD4 KLF9 KLRK1 LAT LDHA LDHB LEPROTL1 LFNG LIMD2 LIME1 LRIF1 LTB LY9 LYSMD2 MED11 MICOS10 MICOS13 MMP28 MOB3A MRPL27 MRPL51 MRPL58 MRPS24 MT-CO1 MT-CO2 MT-ND3 MT-ND4L MTLN MTRFR MYC MYL6 MYLIP NCBP2AS2 NCOR2 NDFIP1 NDUFA3 NDUFAF3 NDUFB1 NDUFB3 NDUFB4 NDUFV2 NFKBIZ NHERF1 NME2 NOG NOP10 NR4A2 NRBF2 NUAK2 NUP42 OST4 OXNAD1 PCBP1 PCGF5 PDCD10 PDE4B PDE4D PFN1 PIK3IP1 PIM1 PLAAT4 PLCG2 POLR2C POLR2J3 POLR2L PPIA PRDX3 PSMA7 PTGES3 PTMA PTPN22 PTPN6 PTPRC PXN PYCARD RAB10 RAB8B RAC2 RAPGEF6 RBIS RBM3 RESF1 RGCC RNF125 RNF213 RO60 ROMO1 RPL10 RPL11 RPL13 RPL17 RPL18 RPL18A RPL19 RPL22 RPL23A RPL24 RPL3 RPL30 RPL32 RPL34 RPL35 RPL35A RPL36 RPL36A RPL36AL RPL37 RPL37A RPL38 RPL39 RPL41 RPL6 RPL7 RPL7A RPLP1 RPLP2 RPS10 RPS12 RPS13 RPS14 RPS15 RPS15A RPS16 RPS17 RPS18 RPS19 RPS21 RPS23 RPS25 RPS27 RPS27A RPS28 RPS29 RPS3 RPS8 RPS9 S100A11 S100A4 S100A6 S1PR4 SAMHD1 SARAF SCML1 SDHD SEC61B SELL SEM1 SEPTIN1 SEPTIN11 SEPTIN2 SEPTIN6 SEPTIN7 SEPTIN9 SERF2 SFMBT1 SFXN1 SGK1 SH3BGRL3 SHFL SIRAL2 SIT1 SKP1 SLA SLC38A2 SMAP2 SNRPG SOCS1 SOCS3 SOD1 SPN SQSTM1 SRSF5 SSBP2 STAT3 SYNGAP1 TASOR TCF7 THRA TLE5 TMA7 TMEM123 TMEM243 TMSB4X TNFAIP3 TNFSF8 TOB1 TOMM6 TOMM7 TPT1 TRAF1 TRAF3IP3 TRAPPC5 TRIM22 TRMT112 TSC22D3 TUBA1A TUBA1B TUBB4B TUG1 TXK TXNDC17 TXNIP UBA52 UBALD2 UBL5 UGCG UGP2 UPP1 UQCR10 VAMP8 VIM WASF2 XBP1 YPEL2 YWHAB ZBTB16 ZFP36L1 ZNF706

Column: CTM2-13-e1503-s002.xlsx-naiveCD4T_PDvsH-Unnamed_0
Caption: and PDDM, we investigated the DEGs for each cell type (Figure 2A and Tables **S3**)  Supporting information  Click here for additional data file
Genes (1020): AAK1 ABCF1 ABRACL ACAT1 ACIN1 ACTB ACTR3 ADAM10 ADPRM AHNAK AHSA1 AK6 AMD1 ANAPC13 ANKRD13D ANXA1 AP2A2 AP2B1 APBA2 APBB1IP APOBEC3C APOBEC3G AQP3 ARCN1 ARF5 ARHGAP15 ARHGAP25 ARHGAP30 ARHGEF2 ARID1A ARID5A ARID5B ARL14EP ARL17A ARPC1B ARPC5 ARPP19 ARRDC2 ARRDC3 ASF1A ASNSD1 ATF7IP2 ATP5F1E ATP5IF1 ATP5ME ATP5MF ATP5MG ATP5MJ ATP5MK ATP5PB ATP5PD ATP5PF ATP6V0C ATP6V0E1 ATP6V1D ATP6V1E1 ATP6V1F ATXN2L ATXN7 AZIN1 BANF1 BAZ1A BAZ1B BCAP31 BCL11B BCL2 BCL2A1 BCL9L BEX3 BIN1 BIN2 BLOC1S4 BLOC1S6 BRD2 BRD9 BRK1 BST2 BTF3 BTG1 BTG2 BTN3A2 C14orf119 C16orf54 C1orf162 C1orf56 C21orf91 CACYBP CALM1 CALM2 CAPN2 CAPRIN1 CAPZA1 CARD16 CASP8AP2 CAST CBL CBR1 CBX1 CBX3 CBX6 CCDC107 CCDC174 CCDC28A CCDC47 CCL5 CCND2 CCND3 CCNL1 CCR7 CD2 CD247 CD27 CD28 CD3D CD3G CD4 CD40LG CD44 CD46 CD48 CD52 CD55 CD59 CD63 CD69 CD7 CD99 CDC14A CDC26 CDC42SE2 CDK2AP2 CDK6 CDKN1B CDKN2D CEBPZ CELF2 CEMIP2 CENPK CERS6 CFAP97 CFDP1 CFL1 CGGBP1 CHCHD1 CHCHD10 CHCHD7 CHD3 CHD4 CHD8 CHMP1B CHMP2A CHORDC1 CIAO2B CIAPIN1 CIRBP CISH CITED4 CKLF CLEC2B CLEC2D CLTA CMC1 CMSS1 CMTM8 CNIH4 CNPY2 COA4 COA6 COMMD6 COPB1 COPB2 CORO1A COX17 COX6A1 COX6B1 COX6C COX7B COX7C COXFA4 CPSF2 CREBL2 CRIP1 CRIP2 CRLF3 CRNKL1 CRYBG1 CSK CSTB CTCF CTDSPL2 CTR9 CTSB CTSC CTSS CWC15 CWC25 CWF19L2 CXCR4 CYB561D2 CYBA CYSLTR1 CYTIP DAD1 DBI DBP DDIT4 DDX1 DDX27 DDX3Y DDX5 DEDD2 DEGS1 DEK DENND2D DENND6A DHRS7 DHX15 DIAPH1 DIMT1 DMAC1 DNAJA1 DNAJB1 DNAJC19 DNAJC8 DOK2 DPM1 DPY30 DPYD DYNC1I2 DYNLL1 DYNLRB1 DYNLT1 DYRK2 EEF1A1 EEF1B2 EEF1D EEF1G EEF2 EHD1 EID2 EIF1AY EIF1B EIF2AK2 EIF2S2 EIF2S3 EIF3A EIF3E EIF3F EIF3J EIF4A1 EIF4A2 EIF4E3 EIF4G2 EIF5B ELF1 ELK3 ELOB ELOC ELP5 EMB EMC7 EML4 EMP3 EP300 EPB41 ERH ERLEC1 ERV3-1 ESYT1 ETS1 EVI2A EVI2B FAM107B FAM174C FAM78A FAM89B FBXL3 FBXO32 FBXW11 FGD3 FGFR1OP2 FHIT FKBP2 FKBP4 FKBP5 FLNA FLT3LG FMC1 FMNL1 FNBP1 FOSB GABARAPL2 GADD45A GARRE1 GATA3 GBP4 GBP5 GCSAM GGNBP2 GIMAP1 GIMAP2 GIMAP4 GIMAP5 GIMAP6 GIMAP7 GIMAP8 GLIPR1 GLRX GLS GNG5 GNLY GOLGA8B GPATCH11 GPR174 GPR183 GPR65 GPX4 GRAMD1A GRAP2 GRK2 GTF2A2 GTF2B GTF2H5 GTPBP8 GYPC GZMM H1-2 H2AC20 H2AZ1 H2AZ2 H3-3A H3-3B H4C3 HAGH HCST HDAC1 HECA HELB HERPUD1 HEXIM1 HINT1 HIVEP2 HLA-C HLA-E HMGB2 HMGN1 HMOX2 HNRNPA1L3 HNRNPA2B1 HNRNPC HNRNPF HNRNPL HP1BP3 HRH2 HSP90AA1 HSP90B1 HSPA8 HSPD1 HSPE1 HSPH1 ICA1L ICAM2 ID2 ID3 IDS IER2 IER5 IFI44L IFI6 IFITM1 IFITM2 IFNAR1 IKZF1 IL10RA IL16 IL17RA IL27RA IL2RG IL32 IL6R IL6ST ILK IMP3 ING1 INPP4B IPO7 IRF2 IRF2BP2 IRF3 IRF7 IRF9 ISCA2 ISG15 ISG20 IST1 ITGA4 ITGA6 ITGAL ITGB1 ITGB2 ITK ITM2B IVNS1ABP IWS1 JADE1 JAK1 JPT1 JUN JUNB JUND KGD4 KIAA0040 KIF2A KLF13 KLF3 KLF9 KLHL28 KMT2A KPNA5 KRTCAP2 KTN1 LAMTOR5 LAP3 LAPTM4A LAPTM5 LASP1 LAT LBH LBR LCP1 LDHA LEF1 LENG1 LENG8 LEO1 LEPROTL1 LFNG LGALS1 LIMD2 LIME1 LIMS1 LIX1L LPXN LRPPRC LSM6 LTB LUC7L3 LY6E LY9 LYSMD2 MACF1 MAN1A2 MAN1C1 MAN2A1 MANF MAP3K1 MAP4 MAP7D1 MAT2B MAX MBD2 MBNL1 MBP MCL1 MCMBP MCUB MDM4 MECP2 MED1 MED29 MED4 MEF2A MESD METAP2 MFHAS1 MIA2 MICOS10 MICOS13 MICU2 MID1IP1 MIDEAS MIF MITD1 MKNK2 MKRN1 MOB3A MOB4 MORC3 MRFAP1L1 MRPL13 MRPL18 MRPL20 MRPL27 MRPL33 MRPL35 MRPL36 MRPL42 MRPL50 MRPL51 MRPL52 MRPS18C MRPS24 MRPS31 MRPS33 MRPS5 MRPS6 MSL1 MT-ATP8 MT-CO3 MT-CYB MT-ND3 MT-ND4L MT-ND5 MT-ND6 MTIF3 MTLN MTRFR MX1 MYADM MYC MYL6 MYLIP N4BP2 NAA38 NAP1L1 NARS1 NCBP2AS2 NCF1 NCK1 NCK2 NCKAP1L NCOR1 NCOR2 NDFIP1 NDUFA1 NDUFA12 NDUFA13 NDUFA3 NDUFAF4 NDUFB1 NDUFB2 NDUFB3 NDUFB4 NDUFB6 NDUFC1 NDUFV2 NEK7 NFATC3 NFE2L2 NFKBIA NFKBIZ NFYB NHERF1 NIFK NIPAL3 NKG7 NME2 NMT1 NOG NOL7 NOP10 NPAT NPC2 NR4A2 NRBF2 NSA2 NTPCR NUCB1 NUCB2 NUDT21 NUFIP2 NUP50 OAZ1 ORAI1 ORC4 ORMDL2 ORMDL3 OST4 OSTF1 OTULIN OXNAD1 PAFAH1B1 PAFAH1B2 PAIP2 PAQR8 PARP9 PASK PCBP1 PCGF5 PCYOX1 PDCD10 PDCD7 PDE3B PDE4B PDE7A PDK1 PET100 PFDN6 PFN1 PGAP6 PIGBOS1 PIK3IP1 PIK3R1 PIM1 PLAAT4 PLCG2 PLEKHO1 PLP2 PNISR PNN PNP PNRC1 PNRC2 POLR1H POLR2A POLR2C POLR2J3 POLR2L POU2F2 PPA1 PPIA PPP1R10 PPP1R11 PPP1R15A PPP1R15B PPP1R18 PPP6R2 PRAG1 PRDM1 PRDX3 PRDX6 PRKACB PRKCB PRMT2 PRP4K PRPF18 PRR12 PSD4 PSMA3 PSMA5 PSMA7 PSMB10 PSMB3 PSMC4 PSME1 PTGES3 PTP4A2 PTPN4 PTPN6 PTPRA PTPRC PURA PYCARD PYCR2 PYHIN1 RAB10 RAB5IF RAB8B RAB9A RAC2 RACK1 RASSF3 RBIS RBM23 RBM3 RBM7 RBMS1 RBPJ RBX1 RECQL REEP5 RESF1 RETREG1 REXO4 RGCC RGL4 RGS10 RGS19 RHOG RHOH RNASEH2C RNF125 RNF157 RNF181 RNF34 RNF44 RNF5 RNF6 RNF7 RNMT RO60 ROCK1 ROMO1 RPA2 RPAP3 RPL12 RPL13A RPL14 RPL21 RPL22 RPL23 RPL23A RPL24 RPL26 RPL27 RPL27A RPL28 RPL29 RPL30 RPL31 RPL32 RPL34 RPL35 RPL35A RPL36 RPL36AL RPL37 RPL37A RPL38 RPL39 RPL4 RPL41 RPL6 RPL7L1 RPL8 RPLP0 RPLP1 RPLP2 RPP21 RPP38 RPRD2 RPS10 RPS11 RPS14 RPS15 RPS15A RPS17 RPS18 RPS19 RPS2 RPS20 RPS21 RPS23 RPS24 RPS25 RPS26 RPS27 RPS27L RPS28 RPS29 RPS3A RPS4X RPS4Y1 RPS5 RPS6 RPS8 RPS9 RPSA RRN3 RRP15 RSBN1L RSRC2 RTN4 S100A11 S100A4 S100A6 S100A8 S100A9 S1PR4 SAMHD1 SARAF SASH3 SAT2 SATB1 SC5D SCAF11 SCML1 SDF2 SDF4 SDHAF1 SDHD SDR42E2 SEC31A SEC61B SEC61G SELENOH SELENOK SELENOS SELENOT SEM1 SEPTIN1 SEPTIN6 SEPTIN7 SEPTIN9 SERBP1 SERINC3 SERPINB9 SESN1 SESN3 SF1 SFT2D1 SFXN1 SH2D1A SH3BGRL3 SH3BP5 SH3GLB1 SH3YL1 SHOC2 SIRAL2 SIRPG SIT1 SKP1 SLC25A3 SLC38A2 SLC40A1 SLC7A6OS SLCO3A1 SLFN5 SLIRP SMAP2 SMARCA5 SMC3 SMG1 SMIM26 SNAPC5 SNAPIN SNRNP27 SNRPD1 SNRPD2 SNRPD3 SNRPF SNRPG SNU13 SNW1 SNX1 SNX20 SOCS1 SOCS3 SOD1 SOD2 SON SP110 SPART SPCS3 SPN SQSTM1 SRP14 SRP9 SRSF3 SRSF5 SRSF6 SS18L2 SSBP2 SSBP3 ST6GAL1 STAG2 STAT1 STAT3 STIP1 STK17A STK17B SUB1 SUMO2 SUPT16H SUPT3H SVBP SYNRG SYPL1 SYTL3 TAOK3 TASOR TBC1D20 TCEA3 TCEAL8 TCF25 TCF7 TDG TERF1 TERF2IP TES TGFBR2 TGIF1 THAP1 THOC3 THRA TIAM1 TIPE2 TLE4 TLE5 TLN1 TMA7 TMBIM4 TMBIM6 TMCO1 TMED5 TMEM101 TMEM107 TMEM11 TMEM123 TMEM154 TMEM204 TMEM223 TMEM243 TMEM258 TMEM35B TMEM50A TMEM50B TMEM63A TMOD3 TMSB10 TMSB4X TNFAIP3 TNFAIP8 TNFRSF1A TNFRSF1B TNFRSF25 TNFSF10 TNFSF8 TNRC6C TOB1 TOMM5 TOMM6 TOMM7 TOP1 TOR1AIP1 TPM4 TPRKB TPT1 TRAF3IP3 TRAPPC1 TRIM22 TRIP11 TRMT112 TSC22D3 TSC22D4 TSHZ2 TSLIG2 TSPAN14 TSPYL1 TSTD1 TTC14 TTC9 TUBA1A TUBA1B TUBB4B TXK TXNDC17 TXNDC9 TXNIP UBA52 UBALD2 UBASH3A UBE2M UBE2Q1 UBE2Q2 UBL5 UFD1 UGCG UGP2 UPF2 UPP1 UQCR10 UQCR11 UQCRB UQCRQ USP1 USP10 USP14 USP15 USP9Y UTY UXS1 VAMP8 VBP1 VEZF1 VIM VMP1 VPS4B VSIR VTI1B WAC WASF2 WDR1 WDR82 WIPF1 XAF1 XBP1 XIAP XPC XRRA1 YBX1 YPEL2 YPEL5 YWHAB YWHAE YWHAZ YY1 ZBTB1 ZBTB4 ZC3H12D ZC3H8 ZC3HAV1 ZCCHC10 ZCCHC9 ZFAND6 ZFP36 ZFP36L1 ZFP36L2 ZFP90 ZMAT3 ZNF217 ZNF638 ZNF706 ZNF708 ZNF721 ZNF766 ZNF830 ZNHIT1 ZNHIT3 ZYX

Column: CTM2-13-e1503-s002.xlsx-CD4memory_PDvsH-Unnamed_0
Caption: and PDDM, we investigated the DEGs for each cell type (Figure 2A and Tables **S3**)  Supporting information  Click here for additional data file
Genes (283): AHNAK ANXA1 APBB1IP AQP3 ARHGAP25 ARID5A ARID5B ARPC1B ATP5F1E ATP5ME ATP5MF ATP5MJ ATP5MK ATP6V0E1 BCL11B BCL2 BIN1 BMI1 BTG1 C14orf119 C16orf54 C1orf162 C21orf91 CALM1 CALM2 CD2 CD247 CD3D CD3G CD52 CD69 CD99 CDC42EP3 CELF2 CEMIP2 CENPK CFL1 CHD4 CIRBP CKLF CMTM8 COMMD6 COX17 COX7C CRIP1 CRYBG1 CTDSP2 CXCR4 CYTIP DBP DDIT4 DDX3Y DDX5 DNAJA1 DNAJB1 DOK2 DYNC1I2 DYNLL1 DYNLT1 DYRK2 EEF1D EEF2 EIF1AY EIF2S3 EIF3F EMP3 EVI2A EVI2B FAM107B FKBP5 FLT3LG FMN1 FTH1 GADD45A GCSAM GIMAP1 GIMAP4 GIMAP5 GIMAP7 GNLY GPR183 GRAMD1A H1-2 H1-4 H2AC20 H3-3A H4C3 HNRNPA2B1 HSPE1 ID2 ID3 IFI44L IFI6 IFITM1 IKZF1 IL10RA IL16 IL32 IL6ST INPP4B IRF2BP2 ITGA4 ITK ITM2B JUND KLF9 KLRB1 KRTCAP2 LCP1 LEPROTL1 LTB LY6E MAF MAT2B MBD2 MBNL1 MID1IP1 MIF MITD1 MRPL18 MT-ATP6 MT-CO1 MT-CO2 MT-ND3 MT-ND4L MT-ND5 MT-ND6 MX1 MYC MYL6 N4BP2 NAP1L1 NDUFA1 NDUFA13 NDUFA3 NDUFB1 NDUFB3 NDUFC1 NFKBIA NFKBIZ NHERF1 NKG7 NOL7 NOP10 NSA2 OAZ1 PCBP1 PDE4B PELI1 PET100 PFN1 PIK3IP1 PIM1 PLCG2 PNP PNRC2 POU2F2 PPIA PPP6R2 PRDM1 PRKACB PSMA5 PSMB10 PTPRA PTPRC PYHIN1 RAB5IF RAB8B RACK1 RBM3 RBX1 RGCC RGS1 RNASEK RNF19A RNF213 ROMO1 RPL12 RPL13A RPL17 RPL21 RPL22 RPL23A RPL24 RPL26 RPL27 RPL27A RPL28 RPL29 RPL31 RPL34 RPL35 RPL35A RPL36 RPL36A RPL36AL RPL37 RPL37A RPL38 RPL39 RPL41 RPL6 RPL8 RPLP2 RPS11 RPS17 RPS18 RPS20 RPS21 RPS25 RPS26 RPS27 RPS28 RPS29 RPS3A RPS4X RPS4Y1 RPS5 RPS6 RPS8 RPS9 RPSA S100A11 S100A4 S100A6 SAMHD1 SARAF SEC62 SELL SEM1 SH3BGRL3 SIT1 SKP1 SLC38A2 SLFN5 SLIRP SMAP2 SNRPF SOCS1 SOCS3 SON SPART SPN SPSB2 SRP14 SRSF3 STAT3 TCF7 TES TMA7 TMCO1 TMEM258 TMEM35B TMSB4X TNFAIP3 TNFRSF1B TNFSF8 TOMM7 TPT1 TRAF3IP3 TRMT112 TSC22D3 TSC22D4 TXK TXNIP UBA52 UBALD2 UBL5 UBTF UGCG UGP2 UQCR11 UQCRB USP9Y VMP1 WDR82 XAF1 XBP1 XRRA1 YWHAE ZC3H12D ZFP36L2 ZNF217
